Paper: PMC10104832
Gene lists read by software from the paper's tables and supplementary files (Rummagene). Names were converted to human gene symbols, whatever the organism studied; row order is not kept.

Column: 41467_2023_37592_MOESM6_ESM.xlsx-Figure_5D_Gene_sets-DUFVA_AML_CYTOLYTIC_NK_CTL
Caption: of an immunosuppressive tumor microenvironment and that MYC inactivation enables recruitment of lymphocytes into tumors3**2**  Supplementary Data 2
Genes (126): BTN3A3 TIGIT NELL2 FCMR AMIGO2 ETS1 CX3CR1 CD3G P2RY10 PRKCH CLIC3 TRAF3IP3 BCL11B LTB IFITM1 C12orf75 RRAS2 PPP1R16B PPP2R2B NKG7 CD160 TC2N C1QB PTGDR GZMH PLEKHA1 STAT4 PYHIN1 GPR18 OPTN IKZF3 CD8B GBP5 FYN IL18R1 TBX21 GPR171 SH2D1A TGFBR3 NCR3 CLEC2D PRF1 PLAAT4 IL21R ITGAL MGAT4A EOMES KLRB1 KLRC3 ICOS SYTL2 FCRL3 RORA GIMAP6 PVRIG GPR65 IPCEF1 ISG20 CRTAM GATA3 SH2D2A ZAP70 DOCK10 GIMAP7 CD7 CCR7 JAKMIP1 LAT DENND2D LBH CD247 EVL SAMD3 GNLY GZMB GZMK RUNX3 SLFN5 GIMAP1 SGPP1 ITK ARL4C MCUB GZMM UBASH3A KLRD1 CD8A SH2D1B CCL5 CD226 LRRN3 CBLB GZMA CD3D IFNG NCOR2 SKAP1 SP140 TCF7 APOBEC3G CD48 KLRF1 LAIR2 IL32 IL7R RASGRP1 IL18RAP ARAP2 CD2 GIMAP4 FGFBP2 SPOCK2 NMT2 IL2RB TXK MYBL1 NLRC3 S1PR1 LAG3 PCED1B LCK GBP1 CYFIP2 THEMIS KLRG1 CCL4
